Source: Rummagene, which extracts columns of genes from supplementary tables. Genes are given as human symbols even where the study used another organism, and not in the table's order.

Genes (83): TCF7L2 PTK2 FGF10 EGFR CDH1 TMPRSS2 KMT2B SF3B1 MAPK1 ACVR1B DIS3 INSR FAT1 PDGFRA PIK3CA NCOR1 DOT1L HDAC6 CD79B RHOA NBEA EPHB4 AR BRCA1 PARP1 KDM6A HUWE1 NF1 MERTK SRCAP NFE2L2 NSD2 ARID1A TLR8 CSF1R TP53 PTPN11 MET DNMT3B DNMT1 FZD3 NRAS CBL RPA1 BRCA2 ASXL1 CTNNA1 POLD1 PIK3C2B NOTCH3 SMC3 ATM KIT ROS1 SETD2 RAD21 PIK3C2G ARID2 CREBBP NOTCH1 FGF23 MRE11 AHCTF1 ERBB4 RPTOR ALMS1 EPHA5 CHEK2 EPHA3 FANCA IKBKE MSH3 MITF MST1R NUTM1 RICTOR MDC1 TET2 KMT2A CTC1 RUNX1 TERT ERBB3
Column: cd-25-0074_supplementary_tables_s1-s7_suppst1.xlsx-Table_S3-Unnamed_2

Genes (1058): DDX20 TEAD4 SMAD5 SOX2 ZNF135 NKX2-5 PRDM4 ZNF547 STAT3 AHR NR5A2 ZNF692 DPF1 ZNF714 ZNF57 BCL6B BCL11A SRSF4 ZNF124 PAX6 BCL11B RAD51 E2F7 ZNF565 GABPA ZBTB20 MZF1 MGA ZSCAN2 DEK ZNF354A GATA3 KLF15 KCNH6 E2F1 FOXM1 HOXB13 BRD2 ZNF621 ZNF318 RBM14 ZBTB16 SRSF9 RB1 ZHX1 SP3 BDP1 RUNX2 PRDM14 NFATC3 REST JUNB NFYC ZNF687 BCL3 ZNF860 ZNF324 MPHOSPH8 ATM ZBTB21 ZBTB2 NR1H3 GLIS2 ETV5 RBBP5 TET2 ZSCAN4 ZNF28 BRCA1 MAFK BRD1 PCGF2 ZNF16 CREB3 THAP11 ZFP91 RAD21 THRAP3 BATF3 SCRT2 PRDM6 NELFA YY1 IKZF5 NCOA6 ZSCAN21 KLF16 ZNF501 DACH1 ZNF480 HBP1 ZNF586 JMJD6 ZNF587 HOXA9 HEXIM1 PLRG1 ETV4 RBM34 LDB1 ZNF579 HOMEZ ZNF133 EZH1 AGO1 CBFA2T3 STAT5A ZFP82 FOXP2 POU4F2 NR3C1 HDAC2 CCAR2 KLF7 INSM2 HINFP ZNF8 FOXK1 FANCD2 RNF2 ZNF121 ZNF660 SSRP1 MCM7 NME2 VEZF1 ZNF555 PHF8 ZNF260 KMT2D ZNF157 RBFOX2 TCF12 ZNF596 SMC1A FUS ZNF595 SOX4 ICE2 HES1 NCOA2 KDM5A ZNF333 ZNF407 RXRB ZXDB SMARCA4 ZNF207 ICE1 ZFP3 HNRNPL ZNF2 ZNF514 NFE2L1 E2F8 RBM15 ZNF557 HHEX ZFP14 GTF2B ZC3H8 XRCC3 NRF1 KLF3 TRIM22 ZFP42 SMAD3 PATZ1 TSC22D4 RUVBL2 SGF29 MEF2C HNF4G MRTFA ZNF560 ZFP28 NR2F6 ZFP69 MBD3 MIER1 ZFP41 GTF3C1 ZNF213 LMO1 SPI1 SIRT6 HNF1A ZNF671 GFI1 EWSR1 SNIP1 ZNF350 CEBPZ TOP1 ZNF34 ZNF639 NR2F1 MBD2 ZBTB17 CDK6 FOS ZNF354B ZNF785 MAZ ZNF654 CHD4 MED12 MAF1 CBFB ZNF837 ZKSCAN5 HMGXB4 PCGF1 IKZF1 CTCF RBP2 MCM3 SRSF7 STAT1 HSF1 TRRAP MLLT3 ZNF799 SREBF1 SS18 HCFC1R1 STAT5B CLOCK ZBTB33 HNRNPLL RARA NR2F2 ZNF830 ZMYND11 MEIS1 AEBP2 BHLHE22 HNF1B GABPB1 ZNF449 MTA3 SMAD4 GLYR1 TERT ZNF395 SMARCC2 ZNF343 ZNF430 EHMT2 SPDEF ZNF44 SRF SIN3B RBAK IRF3 PRPF4 ZNF143 NCOR2 BRD4 ZEB1 ZNF493 ZNF180 ZNF18 MEF2B ZNF417 JUND NFE2L2 ESR2 DEAF1 AR IRF5 SP140 ZNF641 PDX1 ZNF223 ZNF880 ZNF221 KLF5 ZBTB7A BRF2 PCBP1 ZNF214 ZNF12 IRF1 INO80 ELF4 MAX ZNF134 NAB2 PTTG1 ZNF626 ZFP90 PBX1 NKX2-2 MXI1 TBL1X YBX1 TFE3 ZNF257 ZNF138 ZSCAN26 RBPJ BMI1 HDAC8 MYNN GMEB2 SND1 E2F5 ZNF26 ZNF669 ZNF510 NUTM1 NRIP1 SP7 HAND2 ZNF41 STAG1 SNAPC1 BCLAF1 ZC3H11A NUFIP1 ZNF114 ZNF169 GATAD1 TRIM28 ZNF281 ASH1L MEN1 LEF1 RYBP EBF3 CEBPD GLI2 PAX7 RLF ZNF528 ILF3 TRIM24 THRA ZNF432 TFDP1 BMAL1 ZNF600 ZNF431 AFF4 CHD1 PIAS1 ZNF292 BAP1 GRHL3 CBX1 ZFHX2 PRDM9 YBX3 ZBTB44 TAL1 HDAC3 ZBTB8A SPIB ATF7 ZNF182 ZNF770 ZNF202 CHAMP1 BRD3 HIC1 ZBTB49 TCF7 ZNF778 CTNNB1 ZNF329 ZNF467 ELK1 TCF3 ZSCAN29 PRKDC ZNF704 ZNF17 ZNF584 NR2C1 ZNF423 HNRNPUL1 TGIF2 PCBP2 OCA2 ZNF544 ATF1 NR0B1 ZNF675 SALL2 TASOR CDC5L ZNF736 ZNF768 ZNF623 ZNF484 TRPS1 ZNF22 NCOR1 TBX3 OGG1 RBM25 NFKB1 IRF2 ZKSCAN8 EMSY ARRB1 OSR2 NOTCH3 CEBPG BACC1 ZNF597 HOXC5 ZNF667 TLE3 ZBTB24 YAP1 SOX10 ZNF566 ZNF37A MIXL1 ZNF644 DIDO1 POU2F1 SETX SFMBT1 ZNF418 ARID2 ETV6 CHD8 ZNF783 TRIM25 SP5 LCORL KLF4 RBM39 PSIP1 BACH2 FOSL1 ZNF708 ZNF664 MYB L3MBTL4 ZNF616 ZBTB42 ZNF468 ZNF574 GTF2A2 ARID3A MBD1 ZNF585A ZBTB14 ZNF684 ZNF784 HMGB1 CSNK2A1 PYGO2 ZNF487 HMGN3 GTF2F1 ZNF92 ZNF662 ZSCAN30 KLF9 TEAD2 PBX4 SPIN1 IRF4 ZNF35 ERF ZNF165 HIF1A PHF20 ZNF280A ZNF335 SIX2 EP400 BCOR CDX2 RFX5 ZNF695 TAF1 AGO2 ZNF280D ETS2 ZNF195 ZNF530 FOXP1 ZNF320 ZNF891 SCRT1 TARDBP PHF21A ZNF25 ELF5 DNMT1 ZHX2 ZXDC KDM3A JDP2 ESR1 ZNF605 ISL1 ATF2 ZNF331 RUNX3 HDAC6 PML PRDM12 ZNF304 ZFX CIITA MYF5 TCOF1 ZNF680 ZNF362 EED MED26 NCOA4 CBX5 ZNF789 CC2D1A ATRX ZNF740 GATA2 NOTCH1 ZNF610 ZNF175 KLF13 ZNF766 FOXO1 MED1 MYC SATB1 ZNF248 CEBPA SAFB ASXL1 NCOA3 ZNF416 NFIL3 MORC2 ZNF658 U2AF2 MIER3 ZNF366 ADNP CBX8 SVIL HNRNPK ARID1A NEUROG2 ZNF534 ZNF649 ZNF513 ZNF521 ZNF561 ZNF491 CDK2 ZNF577 PAX8 CBLL2 ZNF23 RBM22 CBX2 IRF9 ZMIZ1 NCAPH2 ZNF479 SKIL FANCL DMAP1 KDM4A ZNF224 ZBTB12 MYBL2 SP1 MCM5 ZNF532 ZNF48 NR4A1 PHIP MYOG SMAD2 FOXF1 THRB BAHD1 GATA4 NCOA1 ZNF273 NFKBIZ ZBTB5 ZNF266 ZNF81 EP300 SOX9 MAF ZNF611 THAP1 ZNF440 HDAC1 ZNF141 DDX21 TAF3 TSHZ1 ELL2 STAG2 NFIC TP63 ZEB2 SKI ZNF426 BPTF EOMES GMEB1 SIX5 ZNF383 TAF9B KAT8 ZNF341 GATA1 ZFP64 ZNF791 ZKSCAN1 ZNF217 ZNF485 INTS11 KDM6A STAT2 FOXO3 ZNF846 KLF6 ZNF563 RFX2 CREBBP MECOM ZNF473 FOXA3 ZSCAN5C SRC ZNF30 SOX11 REPIN1 DDX5 BRF1 ZIC2 ZNF391 ZNF3 MEF2D ZNF93 ZNF184 TEAD1 ZNF189 HNRNPH1 SOX13 ZSCAN18 UBTF PGR ZNF488 PPARG GRHL2 ZIK1 HMBOX1 ZNF384 ZNF302 SUPT5H PHB2 KMT2A MLX ZNF548 ASH2L MEIS2 TERF1 ZSCAN23 ZBTB6 ELL ZNF425 ZNF436 TWIST1 ZNF317 USF1 FOXK2 ZNF140 KDM1A ZNF543 NSD2 TBXT MAFF MBD4 ZNF652 ZNF267 NANOG USF2 ZNF670 ZNF786 ZNF629 ZNF776 MAFB ZNF433 ZNF697 ZNF394 EPAS1 KDM6B ZNF780A ZNF524 ZSCAN31 CAVIN1 ZNF816 GLI4 EHF ZBTB10 TBL1XR1 ZNF701 ZNF285 SAP130 PRDM1 MTA2 GTF3C5 ARNT ZNF282 MCM2 NKX3-1 CBX3 CBFA2T2 ZNF250 ZNF429 CDK9 PLAG1 MIER2 INTS13 SNAI2 BHLHE40 POU2F2 ZNF823 SIX4 ARHGAP35 NFIA LMO2 CREB1 SUPT16H ETV1 GSPT2 WDHD1 DNMT3B NKX2-1 CDK7 SMARCA2 ZBTB7B MAML3 MXD3 PBX2 FOXA2 ELK4 ZNF496 ATF4 SIN3A ZNF554 SMC3 APC SMARCB1 ZNF677 SMARCC1 SALL1 ZNF112 ONECUT1 PAX5 SREBF2 SMARCE1 ZNF529 ZNF404 ZFP37 KLF17 RCOR1 HLF ZNF280C TCF4 ZNF875 GFI1B JMJD1C EZH2 TFAP2C TCF25 ZNF354C RUVBL1 ZNF311 ZNF337 ZNF19 FEZF1 SALL4 CEBPB ILK CREM ZNF239 POU2F3 ZNF322 ZNF512 ZBTB18 FOXJ2 ZNF222 ZSCAN16 ZNF444 MAFG CREB3L1 PAF1 BATF ZBTB26 NONO GLIS1 ZNF808 KLF12 NFYA SP2 ZNF155 SOX6 EGLN2 BMPR1A ZFP69B SP4 E2F4 PKNOX1 ZNF79 ZNF674 XRCC5 ZNF460 RXRA ELF1 CXXC4 ZBTB48 L3MBTL2 MRTFB PHOX2B ASCL1 HDGF SMC4 FOXA1 NFRKB MXD4 CTBP1 ZNF84 ZNF519 SNAPC4 ZKSCAN2 ZNF582 TP73 DAXX PROX1 ZNF624 ZNF76 KMT2B U2AF1 IKZF3 NFKBIA ZNF101 UBN1 ZMYM3 ZNF33A ARID5B HCFC1 TRIP13 KLF8 TBP SMAD1 OVOL3 ZNF146 SAP30 ATF3 KLF10 PHF5A ZNF580 PTBP1 ZNF90 ZIM3 CRY1 ZZZ3 LYL1 TAF2 ZNF136 CCNT2 JUN ZBTB11 RELB BCL6 ZNF24 RUNX1 FIP1L1 GTF3C2 WT1 TFAP2A ZNF589 ZNF843 KDM5B TP53 HOXB7 E4F1 AFF1 ZNF287 ZNF549 ZNF75A ZNF211 EGR2 SFPQ ZNF518A NFATC1 OTX2 NFYB FOSL2 KDM4C ZSCAN5A ZNF274 SMARCA5 ZNF750 PRDM2 ZNF205 ZNF765 AHRR USP7 ZNF445 CBX4 FLI1 NBN MNT ZMYM2 EGR1 ZNF749 ZNF148 ZNF334 NR2C2 DUX4 NEUROD1 ZNF747 ZMYND8 ZNF398 MEF2A ERG VDR TEAD3 RFX3 CTCFL KLF14 ZNF197 MLLT1 CUX1 ZNF502 DRAP1 ZNF300 NIPBL ZNF622 HMG20A ELF3 ZSCAN22 PPARGC1A RCOR2 ZBTB40 ZNF681 POU5F1 MITF GATA6 KAT2B NFKB2 ZNF10 TBX21 ZNF283 XBP1 TAF7 ZNF777 SETDB1 TFAP4 TOP2A ZNF132 KLF1 ZNF483 ZNF263 ZGPAT NFXL1 MTA1 LHX2 HNF4A ZNF716 ETS1 AATF MYOD1 ZNF512B ZNF492 ID3 NR1H2 CDK8 SOX5 CHD7 ZNF567 JARID2 YY2 BRD9 ARID4B ZNF284 PRDM10 ZNF614 CHD2 GATAD2A ZNF571 TBX5 EBF1 ESRRA ZBTB1 KDM4B ZNF77 ZNF613 ZNF410 E2F6 SUZ12 ZNF174 PALB2 ZNF792 ZNF264 PBX3 ZNF585B ZNF83 NFIB ZNF573 TCF7L2 RFX1 ZNF454 PITX3 ZBED1 ZNF316 IKZF2 TERF2 SNRNP70 ZNF506 ZNF441 GATAD2B CTBP2 ZNF707 TAF15 ZNF730 ZNF490 RELA BACH1 LEO1 NFE2 SRSF3 ZNF558 MCRS1 COBLL1 ZNF879 ZNF592 ZNF7 WDR5 ARID1B MYCN TBX2 ZNF85 ZNF507 CD74 HMGB2 RUNX1T1 ZFP36 DPF2 ZNF33B
Column: cd-25-0074_supplementary_tables_s1-s7_suppst1.xlsx-Table_S6-Unnamed_2

Paper: PMC12319403
